Paper: PMC11617225
Source: Rummagene, which extracts columns of genes from supplementary tables. Genes are given as human symbols even where the study used another organism, and not in the table's order.

Column: main.nxml-Table_3-Gene_Symbol1
Genes (26): GBP7 HSPB9 ABCA13 CLYBL CA6 DNAH14 FANCD2OS XRRA1 MYOC PCDH9 SLC10A2 HSPA2 NR1D1 DNAJA4 CAMK1G SLC16A8 HSPH1 PDK4 USP18 SMPD2 IDI1 HSP90AA1 SSTR3 DNAAF4 NDRG1 FMO5

Column: mmc3.xlsx-Sheet1-Table_S1_List_of_primer_sequences_used_for_qPCR
Genes (8): GAPDH GBP7 PDK4 DNAJA4 HSPA2 IL18BP CAMK1G HSPH1

Column: mmc4.xlsx-Table_S2-Unnamed_1
Genes (109): UNC79 PPARA CWF19L1 HSPA8 PPFIBP2 OSGIN1 CYP2U1 CCL17 CYP7B1 C14orf132 CDK18 GPX1 RFC5 PABPC1L DNAJA1 FDFT1 XRRA1 DDX3X HSPB9 GPR156 DNAH17 PCMTD1 ZNF638 SLC10A2 GINS1 GPC5 H4C2 MCM5 FANCE HSD17B7 IDI1 CA6 PER3 USP18 ABCA13 SLC2A5 CA2 FMO5 P4HA2 DNAAF4 GBP7 STK38L ID1 KLF15 CAMK1G CFAP58 DNAH14 H2BC17 CD36 MYOC CHDH LGALS1 SSTR3 RERGL AACS IL18BP CYP51A1 IRS2 CYP3A5 SQLE FDPS ATG2B NDRG1 DNAJA4 GPR157 CAPNS2 FGB MX1 TSHZ1 ENTPD2 PMP22 LCAT MTTP OGFOD2 FRYL APEH SLBP HMGCS1 ASCL3 ADAT1 AVPI1 NR1D1 MRPL4 OASL JARID2 PDK4 SQSTM1 HSPH1 HSP90AA1 MAP3K2 MSMB SMYD4 SLC16A8 SERPINH1 HSPA2 CRY2 CLYBL FANCD2OS H4C9 CXCL14 PCDH9 PI16 RAD54B SMPD2 CIRBP IMPG2 NFIL3 CFAP70 TSC22D3
